Source: Rummagene, which extracts columns of genes from supplementary tables. Genes are given as human symbols even where the study used another organism, and not in the table's order.

Genes (391): PRKAA1 RAC1 DDIT3 ULK3 CD40 IKBKB ICMT JUNB PNPLA8 CTSA TLR5 DYNLL1 CD14 EEF2K FOXO1 NOD1 BIK EGFR BTRC CD46 PLG CYP27B1 COL18A1 GPSM1 WIPI1 GGPS1 ELAPOR1 PARP1 CYB561D2 ARIH1 ATG9B CSF3 CLIC4 CDKN1A SOD1 ERN1 RELA ATG4B OLR1 DNM1L TNIP1 PPP2R1A PTPN2 PRCP RB1 CXCL8 TFEB TNF NOD2 BRCA1 TP53BP2 BNIP3L CAMKK2 PDGFRB EIF4G1 RICTOR DRAM1 TIGAR MSH2 CDKN2A CASP9 CD82 XBP1 HMGB1 TGFB1 CTSD RAP2B APOL1 NBR1 PRKN SGK2 NAMPT CAPN1 ATF4 MAP1B PDPK1 BCL2L11 SMAD2 ATG5 RGS16 GABARAPL1 STK11 IFNG TNFRSF10B DUSP1 CCDC88A EIF2AK4 NUPR1 ATG13 PRODH PLD1 GNAI3 CASP8 EIF4G2 PARK7 IL3 BIRC2 MYC HIF1A ATG3 FGF2 S100A8 PTH HMOX1 SKP2 SPHK1 ATG4D CASP2 NGF YWHAZ RUBCN IL2 SPP1 SMAD3 DIRAS3 CALCOCO2 TLR1 GSTA4 TMEM192 GCG VPS4A SNCA MYD88 TNFSF10 UCP3 NQO1 EGF EIF4EBP1 CASP3 MAPK3 KDR IKBKG GRID2 S1PR5 BCL2A1 ATG4C FLT3 SOD2 CASP7 CCN2 LIF AGER IFITM3 NGFR GRIN1 IGF1 CAPNS1 KAT2B LMNA CYP2E1 ASAH1 RGS19 IL24 EPAS1 PLCE1 WDFY3 SGPP1 HSPB8 COPB2 ESR2 ACTR2 BAG3 TP53INP2 IL6 DAPK1 AGTR2 EIF2A CISD2 MAPT SQSTM1 TP73 P2RX7 GOPC PRND CLCF1 NLRC4 SIRT1 CASP1 RAF1 AEN RUNX1 PRKDC CAMK4 SERPINE1 HDAC6 ATM BCL2 EIF2AK2 SREBF2 CFTR LEP ATG10 ATG9A PPARGC1A FADD MAPK8 IL10 ATG12 KIT TRAF2 AGTR1 ULK2 PPP1R15A FLT1 SRC CLDN5 AMBRA1 IRS2 CST3 SLC1A5 TRIB3 MAPK1 BSG SESN2 JAK3 RPTOR BAD TRAF6 PGLYRP1 MAP2K4 PTEN ZFYVE1 RAB1A ADIPOQ PACRG NPC1 MAPK14 TNFRSF1B EEF1G PIK3R4 IL4 IGFBP3 EEF2 ATG101 OPA1 ZC3H12A SMAD4 VMP1 CHMP2B HRAS EGR1 ATG16L1 CAPN10 BCL2L1 AKT1 ATG14 SCARB2 MAP2K7 KRAS ALDH2 CXCR3 WIPI2 MAPK9 NLRX1 LAMP1 ATG7 HDAC1 FKBP1A CAV1 ULK1 MTMR3 BID TUFM DGKE ABL1 MAP3K7 STAT3 SPINK1 RAB9A HTT CCR2 HSPB1 MCOLN1 DEDD PIK3C3 GAPDH TSC1 FEZ1 PINK1 GPR37 KIF5B FGFR1 JUN RAB23 RPS6KB1 PSEN1 SLC33A1 CAMP MLH1 INS VIM PREB GH1 BAX TP53INP1 HDAC2 CAT BECN1 RB1CC1 FOXO3 DNM2 SERPINB2 APP ERBB2 VEGFA UVRAG PRKCD MTDH TNFRSF1A PTK6 GFAP PIK3CD EIF2AK3 NFE2L2 TLR7 GNAI1 CSF1 TLR3 MTOR SUMF1 IRS1 CXCL12 BIRC5 IRGM SH3GLB1 COX5A TLR9 GATA4 CXCR4 DLC1 CDKN1B TRPV1 CCL2 E2F1 TM9SF1 MAP1LC3B PPARG GSK3B IL1B TBC1D7 PEA15 MDH2 RHEB MTMR14 FAS NPEPPS RAB7A LRRK2 TSC2 CAST LCN2 VCP TTI1 BAK1 CFLAR PIK3CB MCOLN3 RIPK1 GLUL IL13 TP53 BBC3 EIF2S1 HSF2 MCL1 FYN MTMR8 SPNS1 BRAF FNBP1L SPARC EPM2A EP300 PML ETF1 LRP1 HSPA5 YWHAQ LAMP2 PRKCQ TLR4 RTN3 BNIP3 EVA1A AGT UCN TGM2 AKT2 RIPK2 AURKA TLR2
Column: auto-10-1316-s03.xls-3_Txt-Gene_Symbol_Entity_Name; auto-10-1316-s03.xls-5_CompiledData-Text_-_U_Text

Genes (125): SGPP1 GGPS1 GATA4 UCN SOD1 PNPLA8 CAPN1 MCL1 PLD1 LIF NGF KIT CYP2E1 ZFYVE1 EIF4G1 AURKA COX5A NFE2L2 PPP2R1A RUNX1 HDAC2 EIF4EBP1 LRRK2 COPB2 ADIPOQ SGK2 IL13 JUNB EPAS1 GH1 GSTA4 CXCR3 CXCL12 SOD2 HSPB1 TNIP1 PRKDC AKT1 MTOR CTSA SLC1A5 BID KDR GRIN1 CASP2 CSF1 FGFR1 CAST LEP CASP1 PTK6 MDH2 DGKE NPC1 CASP8 IL4 YWHAZ TMEM192 DLC1 RHEB SPP1 MTMR14 BCL2A1 KAT2B IL10 RPTOR BSG STAT3 HDAC1 CLIC4 CAT BTRC NLRC4 JUN CCDC88A ATF4 FGF2 CXCL8 SNCA EGF TIGAR CISD2 FLT1 FEZ1 DUSP1 EGFR TTI1 ERBB2 FYN ICMT ALDH2 CSF3 VEGFA IGF1 OPA1 MTMR8 EP300 RTN3 PIK3CD HMOX1 CASP7 AGTR2 BRCA1 PDPK1 RUBCN MAPT RAP2B IRS1 TP53BP2 TGM2 CDKN1A CASP3 SPINK1 AKT2 CAV1 CLCF1 INS SRC NQO1 MTMR3 SKP2 XBP1 FKBP1A IL3 EIF4G2
Column: auto-10-1316-s03.xls-3_Txt_Negative-Gene_Symbol_Entity_Name

Genes (239): SQSTM1 IKBKB SCARB2 SMAD4 TGFB1 ATG4D SMAD3 BIK SLC33A1 IRS2 CD40 KRAS SREBF2 ETF1 CD46 CFTR CYB561D2 CCN2 TP53INP1 EEF2 JAK3 CST3 ATG9A CHMP2B BRAF NGFR RAF1 ATG101 EVA1A TRPV1 PRKN FNBP1L TLR4 BAD RIPK1 KIF5B PIK3C3 RAC1 BIRC2 PRND IL1B CDKN1B RGS19 CD14 PARK7 GNAI1 TRAF6 IL2 TLR5 SIRT1 MAP3K7 CALCOCO2 ESR2 EEF1G WDFY3 TLR9 TP53INP2 PREB MLH1 BAG3 ATG3 PTH VPS4A AMBRA1 TLR2 RAB23 PPARGC1A DNM1L CFLAR NOD2 RAB1A SPARC PEA15 TNF HSF2 TNFSF10 STK11 DIRAS3 APP NOD1 LRP1 BNIP3 GPR37 ZC3H12A MAPK9 EIF2S1 AGER DAPK1 ATG12 ACTR2 MCOLN3 MAP2K7 AEN EPM2A HTT IFNG PLCE1 ATG16L1 IL24 SPHK1 RAB9A LMNA ULK3 TRIB3 MAPK3 LCN2 MAP1B ULK1 TLR1 GRID2 MTDH EIF2AK3 TNFRSF1B BECN1 HRAS CAPNS1 TSC2 SERPINB2 OLR1 CAMKK2 PRKCQ ATG4B EIF2AK2 RIPK2 PACRG HMGB1 TUFM SUMF1 GAPDH TM9SF1 EIF2A YWHAQ TNFRSF10B CLDN5 PSEN1 GPSM1 COL18A1 CASP9 P2RX7 PRKAA1 GLUL RB1CC1 HIF1A PIK3R4 FLT3 FAS UCP3 PDGFRB ATF4 PRODH S100A8 TRAF2 FADD PTPN2 CAMK4 MAPK1 PIK3CB APOL1 TBC1D7 ATG4C S1PR5 IGFBP3 FOXO3 BNIP3L IRGM PPP1R15A IFITM3 CCR2 TSC1 CDKN2A ARIH1 MSH2 AGT SESN2 HDAC6 ATG10 GOPC MAP1LC3B TFEB WIPI2 ABL1 AGTR1 CAMP SH3GLB1 DNM2 TLR7 VCP VMP1 NBR1 BBC3 FOXO1 TLR3 ATM RGS16 GCG GSK3B DEDD NPEPPS RELA ATG9B PGLYRP1 PTEN CAPN10 ULK2 MAP2K4 ATG7 TNFRSF1A IKBKG DRAM1 ASAH1 GABARAPL1 EGR1 EIF2AK4 MYD88 VIM TP73 LAMP1 GFAP ELAPOR1 CYP27B1 ATG5 RPS6KB1 SPNS1 PRCP MAPK8 PLG SMAD2 WIPI1 UVRAG ATG13 CD82 MCOLN1 DYNLL1 NLRX1 SERPINE1 ATG14 RAB7A EEF2K PML
Column: auto-10-1316-s03.xls-3_Txt_Positive-Gene_Symbol_Entity_Name

Genes (28): BCL2L11 LAMP2 E2F1 HSPB8 NAMPT NUPR1 PPARG BAK1 MAPK14 PRKCD BAX CTSD CCL2 IL6 BCL2 TP53 PARP1 RICTOR PINK1 DDIT3 HSPA5 MYC RB1 BCL2L1 CXCR4 GNAI3 BIRC5 ERN1
Column: auto-10-1316-s03.xls-3_Txt_Dual-Gene_Symbol_Entity_Name; auto-10-1316-s03.xls-5_CompiledData-Text_-_Text

Genes (153): PLD1 ERN1 PDPK1 GGPS1 NGF MTOR RUBCN PARP1 BCL2L1 GRIN1 GNAI3 ADIPOQ VEGFA PPP2R1A PTK6 CCDC88A LEP SOD1 TP53BP2 SGK2 FLT1 GSTA4 EIF4G1 CXCL12 TMEM192 EPAS1 PPARG EIF4EBP1 BAX CTSA IGF1 EGFR CTSD OPA1 RTN3 IRS1 HSPB1 FEZ1 CLCF1 TTI1 BCL2L11 CSF3 KDR DLC1 FKBP1A BAK1 DDIT3 MTMR3 MCL1 CXCL8 MYC HDAC2 RPTOR UCN MAPK14 JUNB LRRK2 HDAC1 EP300 CYP2E1 ATF4 AURKA CASP2 GH1 ZFYVE1 TNIP1 MTMR8 HSPA5 BCL2A1 COX5A RB1 LIF HSPB8 CASP1 YWHAZ PIK3CD KIT CASP3 TGM2 TP53 CXCR4 XBP1 CASP7 LAMP2 AKT1 RICTOR BIRC5 CASP8 DGKE ERBB2 CXCR3 BCL2 AGTR2 BID COPB2 PINK1 MDH2 E2F1 MAPT ALDH2 TIGAR CCL2 KAT2B SPINK1 AKT2 CAT SPP1 NFE2L2 BRCA1 CAST STAT3 GATA4 CLIC4 IL13 SOD2 SKP2 PRKDC NQO1 SLC1A5 INS JUN IL6 NUPR1 CAV1 CDKN1A SNCA PNPLA8 HMOX1 EGF BTRC CAPN1 IL10 RHEB NLRC4 FGFR1 IL4 RAP2B BSG PRKCD SRC ICMT NPC1 CISD2 FGF2 CSF1 SGPP1 FYN NAMPT RUNX1 EIF4G2 MTMR14 IL3 DUSP1
Column: auto-10-1316-s03.xls-4_Txt_Negative-Gene_Symbol_Entity_Name; auto-10-1316-s03.xls-4_Txt_Dual-Gene_Symbol_Entity_Name; auto-10-1316-s03.xls-5_CompiledData-Text_-

Genes (267): MSH2 RAC1 DNM1L IL2 TRAF2 LRP1 WIPI2 BCL2L1 SPNS1 CYP27B1 TLR2 DAPK1 ATG3 PRKCQ NOD1 TP73 TRIB3 PRKAA1 ATG4D CASP9 ATG9B VPS4A MAP2K7 EEF2 TSC1 HTT ATG5 P2RX7 ATG7 SERPINB2 CD46 APOL1 TNFRSF1A PML UCP3 JAK3 COL18A1 ULK1 PIK3R4 ATG4B RAB23 SH3GLB1 EEF2K DRAM1 RIPK1 YWHAQ SESN2 GFAP LMNA DEDD ESR2 BBC3 E2F1 ATF4 TBC1D7 IRS2 CAPNS1 PRND ARIH1 ATG16L1 ASAH1 HIF1A OLR1 MAP1LC3B CAPN10 RAB9A IGFBP3 PPARGC1A EIF2S1 PEA15 GAPDH BECN1 STK11 NLRX1 GLUL GABARAPL1 CCL2 WIPI1 AEN PRODH TUFM TRPV1 HMGB1 RELA CFLAR ABL1 ULK3 TP53INP1 TSC2 FOXO3 PLG RPS6KB1 PSEN1 LCN2 DDIT3 CD82 MLH1 GNAI1 BCL2L11 TP53 TLR5 RAB7A TLR3 MAP1B ATG13 BAK1 PREB CHMP2B MAPK8 HSPB8 MTDH KRAS CDKN2A LAMP1 SMAD2 SMAD3 CTSD PDGFRB PRKN CST3 CCR2 ATG10 HSF2 MYC SLC33A1 GRID2 SCARB2 CDKN1B BNIP3 MAPK3 SMAD4 PTPN2 CXCR4 BAX RIPK2 EGR1 TNFRSF1B HDAC6 AGT IL6 CAMP HSPA5 RGS16 PRKCD CD14 IKBKB GCG BNIP3L RGS19 BIK ULK2 BCL2 MAP2K4 CLDN5 PGLYRP1 CD40 PPP1R15A MYD88 IL24 ATG4C GPSM1 GSK3B MAPK14 CAMK4 TNF DIRAS3 TGFB1 EIF2AK2 TLR1 NOD2 PTEN PACRG EIF2A IRGM PARP1 TRAF6 MAPK1 TP53INP2 SPHK1 RB1CC1 PRCP ATG9A PIK3C3 RAB1A TLR7 EEF1G TNFSF10 TNFRSF10B MAPK9 NGFR BIRC2 PARK7 IKBKG TM9SF1 APP LAMP2 IL1B AGER PPARG BRAF DNM2 BAD BIRC5 SIRT1 MCOLN3 CYB561D2 SPARC TFEB EIF2AK3 NPEPPS MAP3K7 EVA1A S1PR5 PINK1 DYNLL1 NBR1 AGTR1 RICTOR FOXO1 CCN2 FADD ATM CALCOCO2 TLR9 VMP1 BAG3 HRAS ETF1 FNBP1L SREBF2 SUMF1 EPM2A ACTR2 ATG101 KIF5B IFNG WDFY3 NUPR1 GPR37 SQSTM1 ZC3H12A RAF1 VIM SERPINE1 ERN1 FAS ATG14 PIK3CB FLT3 VCP UVRAG GNAI3 CAMKK2 AMBRA1 EIF2AK4 ATG12 NAMPT ELAPOR1 PLCE1 CFTR PTH MCOLN1 TLR4 IFITM3 GOPC RB1 S100A8
Column: auto-10-1316-s03.xls-4_Txt_Positive-Gene_Symbol_Entity_Name; auto-10-1316-s03.xls-4_Txt_Dual-Gene_Symbol_Entity_Name_1; auto-10-1316-s03.xls-5_CompiledData-Text

Genes (7): CDK8 NRBP2 MAP2K6 SGK1 HUNK ULK1 ROCK1
Column: auto-10-1316-s03.xls-4_siRNA1-siRNA_Screen_1_2007_JBC_Hits

Genes (148): PAK6 GNG11 HIVEP2 PTPRH NFIL3 ATG7 PHB2 ADGRB3 AURKA TNFRSF17 GTPBP4 RFX1 FGFR1 OGDH NUDT1 HRC SF3A2 MUC3A MCCC1 ITGAV SCAMP4 UBE2D1 TLR3 NCR3 ARSL MATN3 COPE MMACHC TACR2 XPO1 CHRND SHPK UBA6 EP300 NAGK PRKAG3 TGFBI PTMA IRAK3 TRNT1 MEGF10 PAQR6 NSA2 MRPL58 ACKR5 ATG16L2 NNMT HSFY2 COX5A PDCD5 GRK6 CDKN2D CDCA8 FABP1 FBXL20 PRKCZ RBBP8 MYL3 PFKL KIF4B SIDT1 ATG5 POLR3G GNRH2 FANCC P2RX1 CHAF1B SOD1 ZFY GNG5 DBX1 NFKB1 CDK5RAP3 TRIM69 SIX2 WFDC2 CEND1 PTPRU MMP17 CPAP GJA4 SP140 SMARCD1 UNC13B RMC1 IGF1 RELA STAT3 CNKSR2 SDHB KIF5C MMP10 PLXNA2 CPNE6 TAB1 HLA-DRB1 NPTX1 SEMA4B CHID1 SLC25A19 GABBR2 EVL PA2G4 CLCF1 CAPN1 PIGY GTF2IRD2 USP24 GHSR CAMKV CYP27A1 PTGER2 CXCL12 WASF1 LIF SHISA5 THBS2 WASHC5 URB2 SORCS2 TNF TSPAN4 ADRA1A BAIAP2 PLPBP KRT18 COL14A1 AGER PRAF2 PPFIA4 USP19 GPX2 DDX24 GNAI1 HMGCL PSD PFDN2 PCGF1 TRPA1 TUBGCP6 BLOC1S6 SETDB1 PGAP2 H3C14 EPHA6 TMPRSS5 CASP1 F12
Column: auto-10-1316-s03.xls-4_siRNA2-siRNA_Screen_2_2010_Dev_Cell_Hits

Genes (21): STK32C PXK BUB1 MAPKAPK2 STK40 CDKL3 CSNK1G2 CAMK1D CSNK1A1 BLK PACSIN1 BEGAIN RPS6KL1 SCYL1 MAST2 NEK4 PKLR CAMK2D RIOK1 DAPK2 WNK2
Column: auto-10-1316-s03.xls-4_siRNA3-siRNA_Screen_3_2011_Autophagy_Hits; auto-10-1316-s03.xls-5_CompiledData-siRNA3_-

Genes (167): VPS16 TLK1 TTC33 THBS4 SPECC1L GHSR SCGB1D2 CSTB NAA25 PLBD1 STATH SREBF2 SUCNR1 TASP1 ADHFE1 DNAJC22 KREMEN2 MCTP2 RPL22 ABCC4 MRPS7 KNG1 RING1 TNFRSF14 CDK4 SLC26A1 HOXA9 GNG3 TOMM20 C1orf198 CRLF3 KCTD5 ACVR1 TSPO2 EOLA1 LARP1 SNX20 SAV1 SLC35C1 PLD1 SEL1L NR0B2 HSD11B2 BDNF DYSF ZNF397 CNOT1 CECR2 APLP2 PAGE4 IGSF9 AKAP5 KRT81 NUP160 PLVAP PCNX1 UST EPHB3 KCNG4 WDR6 KIF5B ZMAT5 HSFX1 ZNF28 DND1 SEPTIN12 HOXB3 PLXNA4 PIEZO2 PAFAH1B2 CRABP2 MFAP5 TOM1L1 FBXL20 SLC27A1 RASGRF2 AEN TRIM51 PHB1 CHST8 SFSWAP SOCS2 CSNK2A2 FFAR1 ASPHD2 TMOD2 RAB28 PRDX3 MECOM DMPK USP27X DSTN EPB41L3 RBM12 S100A9 ASB15 GAB1 FAM135A WAC MEA1 KLRG1 RPRD1A BCAN PRRG3 CCDC27 FGD4 FZD2 IWS1 PREX1 SNX9 FABP4 CEACAM8 CRISPLD1 CHST7 ASCC3 MYBPC3 TECTB LRRN4 SUPT5H PABIR1 CDX2 PI4K2B FBXL14 ZSWIM6 RPS6KA4 TLK2 TCL1B RAB22A TGIF2LX HSPA5 CDH19 CHAF1B THY1 TRAPPC1 ARPP21 GHRH SACS CTBS SOX14 HRG TRAM2 CDH18 FOXO4 MAN2A2 RASIP1 KLK12 HERC4 ADGRB1 KIF25 MYO1H AMBP STAT2 LMTK1 GLB1L2 HS3ST4 ABCB7 HACD2 PLEKHG4 GJB4 MMP24 MSI2 TESK1 SELENOI C8orf33 SCOC PRPF40B ZNF35
Column: auto-10-1316-s03.xls-4_siRNA4-siRNA_Screen_4_2012_EMBOJ_Hits

Genes (395): IRAK1 DDA1 CACYBP GLG1 PSMD2 ADSS2 PRKAR1A MON1B COPG1 GSK3B PIK3C2A TEFM GTF3C3 MLF2 ATG16L1 GDI1 SLC25A22 ABCD3 ETFA DIABLO YWHAB HADHB STX5 GCN1 PRKAG1 SPTLC1 ALDH9A1 DDX20 SNAP23 PHB2 NEK7 SCFD1 SEC23B GPC4 PARS2 XIRP2 ENPP1 ALDH2 NIPSNAP1 FLCN MAST3 FXR2 ECPAS RIF1 SEPHS2 NET1 ATG2B WDR45 FYCO1 IMMT ESD CALM1 STX8 PIK3CG TARS1 SMCR8 IPO5 ALDH7A1 TMPO PKP1 MAPK14 KEAP1 WDR62 ULK1 RABGAP1 SAFB2 AUP1 BLOC1S5 SNAPC4 ATG14 TGM3 MAP1S EIF5 LONP1 PRMT7 SRM RASSF5 RUBCN SIGMAR1 STK3 GYG1 GFPT1 SAV1 MCMBP MRPL45 CASP14 HSD17B12 LTA4H HK1 DNAAF4 ATG5 RPA1 PIK3C3 PI4K2A PDCD6IP RMC1 PARP1 PGK1 XPOT CPVL PFKP USP11 PSMC2 BIRC3 KIF5B WDTC1 CCT2 COX15 MTA2 ATG101 MYH2 NUP205 DDX39A HGH1 GBF1 RB1CC1 CEBPB TRIP13 RASSF4 STX12 BAIAP2L1 CAB39L PDHA1 ZNF24 TJP2 NAPG NSUN4 EMILIN3 FOXO3 GSTO1 STX6 MTOR PTPRA SAFB RBM26 NCOA7 UVRAG USP10 ABHD10 MAP3K5 RASSF1 NUDC XPO1 HAT1 SEC24B STIM2 IQGAP2 MAP3K6 KIF23 RBMX MAGED2 GYS1 CSNK1G3 ERP44 PRKAB2 MAP1B STRADB CTNND1 ATG7 FANCI CAND1 NIPSNAP2 AFG3L2 VPS18 KRT85 SFXN1 NPEPPS CUL3 LLGL1 SSRP1 SMC3 TGFBRAP1 DOCK1 BANP ANXA1 WARS1 NBR1 VARS1 STX7 DYNLL1 AGL TP53BP2 SLC25A10 VTI1B COL18A1 NAPA DDB1 FREM1 HSBP1 GABARAPL2 PTOV1 NEK9 DCAF17 CEP78 PFKL DFFA PSMC4 USP7 SFXN4 LGALS7 RBBP7 GEMIN4 ADSL CLINT1 SH3GLB1 STRADA MAP3K15 ERC1 RPA2 SEC22B CEP170B NEFM KRT4 ECHS1 YLPM1 DCAF5 TMEM160 CKAP4 RAB3GAP1 DDB2 RPL35 YWHAE PGM1 ATG13 SND1 NSMAF CCAR2 KBTBD6 TWNK TBL2 UNC45A LMNA LARS1 GABARAPL1 PHB1 DDOST PRKAA2 CUL2 TRABD ATG3 HTRA2 PSMC1 FLNC TEDC1 CBR1 IDH3A SLC25A11 PFAS STBD1 PA2G4 PSMC5 TBK1 DNAJB1 AGPS MAP1LC3A ZWINT NUP93 DCAF11 TECPR2 IQGAP1 NRBF2 SH3PXD2A ATG4B LAP3 TRAPPC8 MTM1 TKT SNAP29 NUDCD3 CLPTM1L COPA CCDC47 MAP1A ASPH FKBP4 BRSK2 NAA15 RBFA BIRC2 UFC1 FNIP1 NANS HADH HSP90B1 ATG12 PLOD3 G3BP1 TBC1D15 FKBP5 GMPS STIM1 KCTD12 FARSB TSC1 YWHAH TRAPPC12 TANK STK4 PLK1 MRPL38 MCM2 VPS33A ACACA EIF5B BTBD8 RPA3 CCT3 GSPT1 SLC27A4 RABGAP1L SMC1A PRKAG2 NSF SHMT2 KBTBD7 DCAF1 GOLGA3 HSD17B4 DZIP3 UTRN EIF4B GTF3C1 TBC1D2B RPN2 HADHA GANAB FLNA NEDD4 PRKDC PRKAA1 MAP4 EIF3A FMR1 CDC37 CPT1A TFCP2 UBA5 SUPT16H DNAJC7 HACL2 BECN1 ESYT2 PRKAB1 PRKCI GABARAP HACD3 SH3GLB2 NUP155 GAN ARG1 PI4KB RAB3GAP2 CCT7 MAP1LC3C DNM2 CCAR1 NAMPT ARNT EMD SEH1L RTL6 CHEK1 SQSTM1 TJP1 UFM1 ASNS CAB39 VANGL1 SF3A1 LRPPRC CLTC MYH4 FNBP1 AMOT PIK3R4 TBC1D7 TAOK1 POLRMT VDAC2 RASSF2 CLTA DSC1 COPB2 GDI2 OSBPL8 INA DIP2B RCN2 CYC1 ANKFY1 TELO2 FOXK1 RUBCNL OBSL1 SEC61A2
Column: auto-10-1316-s03.xls-4_AIN-AIN_Nature_2010; auto-10-1316-s03.xls-5_CompiledData-AIN

Genes (697): PSMC6 CYFIP2 ERH LAPTM4A TXNDC17 HPRT1 SCYL1 RPS12 DDAH2 CTNNB1 RHEB VCL PKP4 GUCD1 ZNRF2 RIC8A EIF3B S100A10 RAP1B PSMA1 CAB39 KRT18 CORO1B WDR1 PTGES3 SLC1A4 AIDA GBA1 EIF5A IPO7 AARS1 SLC7A5 SOD1 ANXA5 FASN TFG DNAJB1 TKT DHX15 EEF1G GDI2 PI4KA F11R SERINC1 ANXA9 PRCP GSR HSPA8 YWHAQ NARS1 PFKP FLNA TUBA1B STIP1 EPDR1 TNPO2 GLIPR2 PFKL MPZL2 CD59 GNG5 PPP3R1 CD55 PPP2R1A NAPA NBR1 RAP2C MPZL1 FLOT2 STMN1 PABPC1 WARS1 PDCD6IP SDCBP ARCN1 DDT MAP1LC3B NINJ1 PAFAH1B3 ARF4 RHOA EPCAM TAX1BP3 SET PRKCSH UGDH GYG1 RRAGC PSAP IPO4 PARVA APP BZW1 CLDN7 MYO1B PFDN6 ATP6V1H QPRT GNAI2 DNASE2 CTSA GLB1 PDIA4 SNAP23 GNA13 SPR TXNRD1 SKP1 PSMC3 ME1 PRDX2 LRRC1 PSMC5 SERPINB1 NIBAN1 SFN CELSR1 CALM3 EIF3E RABIF LDHA CNDP2 SELENBP1 MYO5C AP2A1 SLC44A2 TGM1 TARS1 CLIC4 CHMP6 SERPINA3 QSOX1 MTHFD1 FUCA1 NT5E GRB2 SNTB2 DYNLRB1 CAPZB NRP1 CFL2 ANO6 FLOT1 CACYBP EPHB4 RALA EIF5 PRKAR1A RAB27A EIF3I COPS8 IDE PPP2R5E RPS21 PDIA3 ALDH7A1 PARK7 MYO1C PROM2 EPHB3 RAB3D DYNLL1 SLC31A1 IGFBP2 PSMC1 GPI RAN GOLPH3 TBCA BASP1 LGALS8 PFN1 PSMC2 ANXA11 PTPRJ EEF1B2 RIDA PSMA3 HSP90AA1 CCNYL1 HEXB IDH1 DAAM1 LGALS3 TALDO1 COMT TSPAN6 PCMT1 BCAM SLC39A10 FUCA2 CCPG1 TM9SF3 ISOC1 PGD CALCOCO2 GAPDH RHOC ASS1 JUP CD276 GNA11 TPI1 CDH1 SLC1A5 AKR7A2 MTPN ATP8B1 ZC3HAV1 ARL1 ANXA4 RAB35 DSTN RPS2 TPD52L1 SRM BLMH CD44 XPO1 USP14 EPB41L2 SRP14 TACSTD2 YWHAH NPTN SPTBN2 PSMB6 PCYOX1 S100A14 ST14 PSMD9 NQO1 VASP TPT1 CHST14 HSPA1B AGA PYCR3 PSMA5 LCP1 CSRP1 TUBA1C CMTM6 PPP1CA DNAJC5 S100A13 ATP2B1 LRRC57 TAGLN2 PPIA VPS13A CTPS2 CNP TLN2 DNAAF10 CCT6A GMPR2 SRI SQSTM1 PDXDC1 PCBP2 GSTM3 THBS1 RAD23B CTNNA1 PDAP1 TPM1 EEA1 PSMA4 PTP4A1 ABHD17C SERPINB6 UBA52 CAD TRAPPC2L APRT BID PAICS PCBP1 PDZD11 JTB VPS35 CLU CCT2 ULBP2 BRK1 ASAH1 SYNGR2 CFL1 LIN7A IMPDH2 ACP1 CSTB SEC13 ANXA2 MYO6 PPA1 PFN2 SLC38A2 NCOA4 GMFB NACA MREG PRKACA CSNK2B PSMD7 PSMB7 LAMTOR2 MIF SH3BGRL GNAI3 GCA PYGB IARS1 TCP1 SLC26A2 PSMD13 ENSA RFTN1 ATP1B3 HSP90B1 HUWE1 COPB2 PDLIM1 GNG10 SLC44A1 VPS4A ABCC1 RALB DNAAF4 NPC2 BLOC1S1 GNG12 C12orf57 PFDN5 RNASET2 CCDC124 ANXA7 SNX3 AIP ATP6V1B2 UBE2N CTPS1 PRDX1 CORO1C GNG7 TRMT112 RPL3 SIGIRR ENO1 MAN2B1 VCP LAMP2 TSN NPEPPS HEXA HMGCS1 GNB1 AIF1L GFPT1 FKBP4 NUDC ALDOA SFT2D2 SUB1 C1orf21 CD82 PTPRG CD36 PHGDH PTPRA DNPEP CNNM4 RAB11B EIF3F PHPT1 CDCA3 NEU1 GET3 FLNB TM9SF1 SPTAN1 KRT19 BSPRY HRAS GNAS GABARAPL2 LAMTOR5 LASP1 SCARB2 EHD1 IFITM3 EXOC6B NAP1L1 DSG2 GNS CTBS ENPP1 LAMTOR3 CPNE3 ITGA2 SCAMP4 ACTB WASHC5 NRAS KDELR3 DPP3 GOT1 TRPM4 CREG1 GUSB L1CAM CYRIB SGSH GGH UBL3 RPL24 HLA-A DPP7 KPNB1 ANXA6 NAA50 TUBB ARHGDIA ATP2B4 GOLGA7 RP2 TPM4 CTSD RUVBL2 CTNND1 RUVBL1 KARS1 GNPDA1 PRPS1 YWHAG ATP6V1G1 RHOG EEF1D ANP32B SLC3A2 CDC42 GM2A P4HB RACK1 PRDX6 RAC1 ATP1A1 EIF1AX EIF2S3 FAM177A1 GDI1 STXBP3 FKBP1A SCPEP1 SLC39A6 TAX1BP1 FAM234A GSTO1 RAP2B AHCY CA12 OLA1 SRGAP2 VGF YES1 NME1-NME2 VTA1 EEF1A1 ATRN RAB27B GNB4 ACP2 MYO5A PGK1 KRAS CLTC ALDH9A1 NIBAN2 UGP2 PPP3CA PPP2CA DLG3 PSMA7 RRAS2 SDC1 G6PD LIN7C RAP1A MDH1 SUSD2 IGSF3 HSPA1A TXN PAFAH1B2 CTSB OSTF1 LAMP1 SLC16A1 NUDT5 RRAS TPM3 YWHAZ HTATIP2 ICAM1 EPB41 PSMB5 PTPRF KRT8 COPZ1 TPD52L2 CDC37 PRKCD RPS3 CALM2 SH3BGRL3 ACLY YWHAE ATP9A ARF5 IRGQ ARF6 CAND1 S100A16 PODXL ALCAM WDR77 PSMD11 PFDN1 FBP1 CD9 SIAE BSG SLC29A1 S100A11 ATP6V0A4 EEF1E1 RAB25 SNX6 PDCD6 GNB2 PSME2 PPT1 UBA1 LRATD2 PTP4A2 GAA DDB1 STX4 YARS1 MARCKSL1 PSMD3 TXNIP B2M SCRIB CAPZA1 ARL15 NECTIN2 LCN2 CRABP2 PSMA2 EIF4A1 CTSL CAPNS1 ABCG2 NCAM2 FERMT2 ATP13A3 SMPDL3B PCNA RHOB CCT3 KIDINS220 AKR1A1 RPSA HPCAL1 NPM1 FTL SLC12A2 ADAM9 PSMD6 HSPB1 GIPC1 GLA CAPN1 SRSF7 ITGAV CELSR2 ATP11C MYADM TPBG STXBP2 PLPP2 NUTF2 CCT5 ATP6V1C1 MCTS1 TAOK1 CLTA RAB8B ATP6V1A PKM GPX3 CAT MYO1D TXNL1 GSN NAGLU PAIP1 PSMB2 VAMP5 EEF2 CD81 PSMB1 EIF6 PDCD5 ARFIP2 FTH1 GDF15 NME1 PSME1 ADAM10 CAPZA2 HSPA4 AHNAK PDIA6 CD47 EIF2S1 TPRG1L BLVRB MON2 ITGB5 ATIC EIF1 DBI PEBP1 PLXNA1 SAR1A ARPC5 BST2 COPS4 PRDX5 GGCT ARF3 NAGA PLD3 PTGFRN DNASE1L1 NAA15 DARS1 CTSC PSMB3 HSP90AB1 AP1G1 RARS1 EXOC7 HSPH1 PRMT5 CCT4 YWHAB PSMD14 MEAK7 SPINT1 SEC31A NAPG WASHC4 PEF1 ELOB ITGA3 PSMA6 CSE1L IFI30 CD99 ACTG1 PSMB4 MYOF TWF1 GNPNAT1 PIN1 HINT1 VPS37B PSMD2 CCT8 CASK RPS8 CAP1 SYPL1 ARF1 GALNS AP1M1 HINT3 TUBB4B CCZ1B CLIC1 PSMD8 ELOC PHLDA3
Column: auto-10-1316-s03.xls-4_Proteome-Proteome_Mol_Cell_Proteomics_2012

Genes (701): ATRN NRAS GCA GBA1 PGK1 SCARB2 EXOC7 NIBAN1 PFN1 MYO1D PSMD11 S100A14 PSMA3 HEXB TAGLN2 SNTB2 CCT5 RARS1 TPD52L2 EIF1AX PSMB7 DYNLRB1 GMPR2 CAPNS1 AP2A1 SFN KRT19 SKP1 PSMA2 PSMC1 PSME2 PSMA6 PSMB2 YWHAG GNB4 RAB27B SNX6 SLC26A2 PRMT5 PCBP2 RHOG PSMA5 TM9SF3 WDR1 GNG10 HSPA8 GNB2 KDELR3 SMPDL3B PAFAH1B2 PCBP1 LCN2 CTNNB1 PI4KA EPDR1 KPNB1 TAX1BP1 YARS1 EHD1 ARF6 NAPG RPL24 ATP1B3 TXNIP PTPRF NPEPPS UBE2N CDC42 ARF3 BLMH SERPINB6 EIF3F SLC7A9 NT5E RPS12 ITGB5 NCOA4 TPD52L1 ULBP2 CTSB NUTF2 LAMP1 TPBG EIF2S3 CLIC1 FKBP1A QPRT ANXA11 F11R EPB41L2 LAMTOR5 RUVBL2 COPB2 NUDC VPS37B TSPAN6 EPCAM NAP1L1 SLC12A2 GNG5 NARS1 AKR7A2 ALCAM NEU1 CD59 STIP1 EEF1E1 NRP1 CLU VCP LAMTOR2 UBL3 GLIPR2 APRT COMT PDIA6 RPS3 PTPRG PFDN6 TPT1 RPS8 HSP90AB1 CSE1L ATP2B1 SELENBP1 RFTN1 PPP3R1 CCPG1 STK26 RACK1 CTSD CLTC PEF1 CD55 CYFIP2 SYNGR2 MON2 PFDN1 TGM1 SERPINB1 FLOT2 SCAMP4 SLC16A1 CSNK2B PSMD3 CRABP2 ALDH7A1 PSME1 RRAGC GLB1 RABIF TRPM4 CCZ1B RAB27A CCT4 MEAK7 ANXA6 PTPRJ PARVA RAP2B AP1M1 ATP11C UGDH MYADM PSMD2 CD36 CAT ARF5 ERH ATP6V1G1 PRDX5 HEXA GGCT PSMA7 CTSA CAB39 PIN1 PCNA EIF2S1 GUSB MPZL1 GNA13 BSG ANXA2 ENO1 ITGAV ITGA2 GSR HUWE1 AHCY IARS1 EIF6 TPI1 G6PD ACP1 PRCP MARCKSL1 SQSTM1 DNAJC5 GLA GGH DYNLL1 PSMB4 ATP6V1C1 BRK1 ARL1 SDCBP NME1 ARHGDIA HSPA4 ANXA9 RAB35 SH3BGRL GOT1 PSMC6 MYOF LIN7A SIGIRR C12orf57 CTSC SPTAN1 CCT2 ATP6V1H RALB ARCN1 CHMP6 CAPN1 USP14 TXNRD1 CD81 RIC8A PLBD1 LASP1 GAPDH ABHD17C TUBB4B LIN7C FBP1 GNG12 STXBP3 CLDN7 TALDO1 TRMT112 CSRP1 STXBP2 UBA1 ALDOA OLA1 PSMD7 TKT PLPP2 HRAS SERPINA3 MDH1 PDAP1 PSMD6 ALDH9A1 PSMC2 ANXA4 NQO1 ASS1 PTGFRN ATP6V1A PSMD8 BID GSTM3 GPI SLC31A1 DNAAF4 ITGA3 NAPA SUB1 TCP1 CACYBP YWHAE TWF1 CAD GNG7 DPP7 NCAM2 ME1 EEF1G SEC31A DSG2 RHEB IGFBP2 CFL2 ATP6V0A4 PCMT1 CAPZB SAR1A PAICS PSAP MYO5A TFG RAP1A LCP1 SLC38A2 CTNND1 TACSTD2 SRP14 CELSR1 PPT1 PDCD6 AIDA PSMD13 AGA SLC44A2 PPA1 JUP RPS2 CCT8 RAD23B ARF4 PTP4A1 WARS1 BLOC1S1 NPM1 FUCA2 SRGAP2 GNA11 YWHAB SEC13 LDHA AIP THBS1 BST2 SLC39A10 APP ATP13A3 PYGB HINT3 CCT3 PRKCSH PGD PSMB3 TRAPPC2L PSMC3 PLD3 SCRIB GNAI2 C1orf21 S100A11 GALNS HSP90AA1 ENPP1 TXN AKR1A1 PPP3CA YWHAZ PRDX2 ACTG1 PPP2R1A PEBP1 NUDT5 SLC1A5 STMN1 EIF5 EXOC6B IDE CORO1B ENSA HSPB1 TUBA1B ICAM1 SLC7A5 BCAM RHOB SRI UBA52 DLG3 TM9SF1 CNP SUSD2 HINT1 ARF1 YES1 MCTS1 MYO1B PEDS1-UBE2V1 CFL1 GET3 CD82 LAMP2 FTH1 GFPT1 ANP32B PKP4 CD9 RPS21 CD276 RAC1 IPO4 CD44 DDAH2 DPP3 NECTIN2 OSTF1 SPINT1 CALM2 NACA ADAM9 MTPN EIF4A1 TLN2 PRKCD DARS1 PARK7 EFR3A FLNB CAPZA1 MYO6 CNNM4 SYPL1 SDC1 TUBA1C HSPH1 TBCA SFT2D2 WASHC5 ZNRF2 LAMTOR3 NAA15 ACLY SGSH GOLPH3 CLIC4 GNB1 TPM1 LAPTM4A NAA50 RRAS2 P4HB PFKL XPO1 PHLDA3 GOLGA7 B2M EEF2 PPP1CA GYG1 ACP2 PLXNA1 SET PSMD9 ARPC5 VASP PYCR3 PHGDH NINJ1 SNX3 KIDINS220 GABARAPL2 VPS4A NME1-NME2 PFN2 VGF PLBD2 SH3BGRL3 PSMB1 PSMB5 PDXDC1 CDC37 ARL15 EPHB4 TXNL1 SLC29A1 SPTBN2 WDR77 CTNNA1 GNAS GDI2 IGSF3 GIPC1 EIF3I RNASET2 ELOC CORO1C CAPZA2 COPZ1 EIF3B RAB25 PRDX1 MPZL2 PAFAH1B3 TPRG1L STX4 DHX15 LRRC57 VTA1 COPS8 DNASE1L1 SCPEP1 IMPDH2 HPRT1 GSTO1 PRKAR1A RALA RPS27A PFKP PKM PPP2CA TXNDC17 IFI30 TSN IRGQ ATP2B4 GNPNAT1 TPM4 GDF15 RAN PPIA NPC2 NAGLU CNDP2 EEF1D ATP8B1 SERINC1 GNPDA1 CHST14 BZW1 MTHFD1 AP1G1 ABCC1 CELSR2 PDZD11 HLA-A AHNAK RRAS PRKACA VAMP5 VPS13A MYO1C RHOA CTBS ZC3HAV1 PFDN5 GAA ABCG2 UGP2 SPR PPP2R5E LGALS8 RPL3 HPCAL1 FASN PDLIM1 FLNA MAP1LC3B FUCA1 CMTM6 LRATD2 GRB2 CCDC124 PSMA1 GDI1 S100A13 S100A16 SOD1 DAAM1 CALM3 BLVRB PSMA4 NIBAN2 PHPT1 PDIA3 PRPS1 EIF1 ADAM10 RAB3D PSMD14 MYL12B NPTN EPB41 EEF1A1 CA12 SLC39A6 DNAAF10 PRDX6 MREG AARS1 COPS4 CPNE3 DBI DNPEP GSN CALCOCO2 CTPS1 SIAE CASK RAB8B S100A10 EEA1 EPHB3 WASHC4 ISOC1 ATP6V1B2 CCNYL1 SLC44A1 PSMB6 EIF3E YWHAQ ANXA7 FKBP4 ELOB LGALS3 DNAJB1 GNAI3 QSOX1 GNS GPX3 TNPO2 TAOK1 PROM2 IPO7 HSPA1B KRT8 PTP4A2 PTPRA TARS1 CCT6A SLC1A4 L1CAM DSTN PDCD5 NBR1 MYO5C CLTA FLOT1 RUVBL1 RAP2C SNAP23 SLC3A2 RP2 ASAH1 RAP1B TUBB IDH1 DNASE2 VPS35 ACTB BASP1 MBLAC2 PDIA4 MIF HSP90B1 CREG1 VCL CDCA3 PDCD6IP YWHAH FTL CAND1 ANO6 NAGA IFITM3 JTB MAN2B1 ATIC CSTB TAX1BP3 ATP1A1 EIF5A EEF1B2 PAIP1 DDB1 BSPRY FERMT2 GMFB SCYL1 CTSL HTATIP2 RPSA FAM234A PABPC1 PCYOX1 PSMC5 CAP1 ST14 DDT CDH1 KARS1 SRM LRRC1 CYRIB PODXL ARFIP2 PTGES3 FAM216A HMGCS1 KRT18 RAB11B GM2A CTPS2 AIF1L CD47 RIDA ANXA5 RHOC KRAS GUCD1
Column: auto-10-1316-s03.xls-4_Proteome-Updated_Gene_Symbols

Genes (142): GABBR2 TSPAN4 PTPRH PDCD5 PCGF1 URB2 UBA6 MRPL58 KRT18 XPO1 PFDN2 CHAF1B BLOC1S6 LIF MUC3A ITGAV SMARCD1 POLR3G P2RX1 ACKR5 AGER PPFIA4 GNRH2 NFIL3 PLPBP CPAP DDX24 ADRA1A RBBP8 CHID1 SOD1 GTPBP4 MMACHC CYP27A1 CLCF1 SETDB1 UNC13B CAPN1 FANCC SHISA5 IGF1 CDCA8 HSFY2 CXCL12 EVL GHSR DBX1 PLXNA2 NPTX1 MMP17 SEMA4B NCR3 COPE MATN3 SCAMP4 H3C14 PHB2 MMP10 CDK5RAP3 USP24 PTMA THBS2 F12 FBXL20 TACR2 AURKA SDHB PGAP2 TLR3 ZFY GTF2IRD2 STAT3 PRKCZ CNKSR2 PRAF2 PA2G4 BAIAP2 PAK6 UBE2D1 PTPRU ADGRB3 NSA2 SF3A2 NNMT OGDH FABP1 USP19 CPNE6 TNF TRPA1 CDKN2D GNG5 COX5A CASP1 ARSL EPHA6 GJA4 SHPK CEND1 PSD RMC1 GRK6 ATG16L2 NAGK PFKL MYL3 HRC SORCS2 TRIM69 IRAK3 WFDC2 TNFRSF17 PTGER2 GPX2 SIX2 GNG11 HIVEP2 TGFBI TUBGCP6 PIGY TAB1 COL14A1 EP300 RFX1 CAMKV KIF4B TRNT1 HMGCL CHRND PRKAG3 GNAI1 SP140 MCCC1 NUDT1 SLC25A19 PAQR6 FGFR1 HLA-DRB1 WASF1 TMPRSS5 WASHC5 SIDT1
Column: auto-10-1316-s03.xls-5_CompiledData-siRNA2_-

Genes (6): ATG5 KIF5C MEGF10 RELA ATG7 NFKB1
Column: auto-10-1316-s03.xls-5_CompiledData-siRNA2

Genes (84): BCAN ZNF28 FABP4 CHST8 RAB22A TMOD2 SUPT5H HSPA5 BDNF CRISPLD1 ZMAT5 RPRD1A GJB4 TASP1 LARP1 SAV1 CDH18 KREMEN2 WAC RPS6KA4 MAN2A2 APLP2 CDH19 PRDX3 USP27X THBS4 S100A9 CHST7 C1orf198 SEL1L HS3ST4 SLC27A1 TRAPPC1 IGSF9 UST CRABP2 STATH SCOC SACS PHB1 TOMM20 PAFAH1B2 PABIR1 SOCS2 ABCB7 DND1 SPECC1L CECR2 PCNX1 CHAF1B GLB1L2 ADGRB1 PRRG3 IWS1 ASB15 CSTB TTC33 RAB28 SFSWAP CSNK2A2 ASCC3 DYSF MECOM MSI2 MRPS7 GAB1 NAA25 TNFRSF14 CEACAM8 NR0B2 HACD2 PLXNA4 ZNF35 TECTB GHRH MMP24 GHSR HERC4 SOX14 MYO1H FFAR1 FOXO4 PLVAP KRT81
Column: auto-10-1316-s03.xls-5_CompiledData-siRNA4_-

Genes (81): TRAM2 STAT2 CTBS CDX2 WDR6 PI4K2B HSD11B2 ZSWIM6 RING1 PIEZO2 PAGE4 FGD4 KLRG1 RBM12 CNOT1 KCNG4 AMBP CDK4 ADHFE1 RASGRF2 ARPP21 FZD2 RPL22 SELENOI NUP160 KIF25 TLK2 TESK1 KCTD5 HRG SCGB1D2 PRPF40B EPHB3 GNG3 THY1 KLK12 SEPTIN12 EOLA1 FBXL14 TRIM51 LRRN4 AEN ABCC4 MCTP2 PLEKHG4 C8orf33 TSPO2 PREX1 LMTK1 CCDC27 SNX9 TOM1L1 FBXL20 SNX20 SREBF2 MYBPC3 HOXA9 MEA1 FAM135A DMPK RASIP1 HSFX1 MFAP5 TLK1 KIF5B PLBD1 TGIF2LX DNAJC22 ASPHD2 SUCNR1 AKAP5 VPS16 SLC35C1 ACVR1 TCL1B DSTN HOXB3 SLC26A1 EPB41L3 ZNF397 PLD1
Column: auto-10-1316-s03.xls-5_CompiledData-siRNA4

Genes (248): GHRH FABP4 SHPK BEGAIN BUB1 KRT81 HERC4 TMPRSS5 KREMEN2 BCAN PPFIA4 USP24 RPS6KL1 PGAP2 TAB1 PAK6 PRRG3 MAN2A2 GAB1 RAB28 RIOK1 COX5A TRAPPC1 PCNX1 UBA6 BDNF FFAR1 STK40 BLK NRBP2 ABCB7 RFX1 MATN3 CSNK1A1 H3C14 CLCF1 SP140 TLR3 XPO1 GNAI1 FGFR1 STAT3 HLA-DRB1 PRKAG3 TUBGCP6 MMP10 LARP1 AGER GRK6 ARSL SLC27A1 TRPA1 MYO1H DBX1 TTC33 CEACAM8 RMC1 RAB22A EP300 CSNK1G2 UNC13B NCR3 SHISA5 MSI2 MRPL58 IWS1 CASP1 BAIAP2 CHRND CDKL3 STK32C PTGER2 TOMM20 DND1 ADRA1A GLB1L2 ROCK1 MAST2 POLR3G SEMA4B CDK5RAP3 THBS4 PAFAH1B2 RBBP8 PRKCZ PIGY GNG11 RPRD1A TECTB TRIM69 CDK8 MUC3A ZNF35 NFIL3 PAQR6 BLOC1S6 CDCA8 SF3A2 SCYL1 SOCS2 TMOD2 IRAK3 HIVEP2 NNMT NAA25 TRNT1 CAPN1 NPTX1 CHST8 PLXNA2 PRAF2 COL14A1 CPAP CDKN2D GJA4 STATH MMACHC PTPRU DAPK2 USP27X NAGK LIF IGF1 CHST7 EVL PTPRH ASCC3 COPE ADGRB3 GNRH2 HRC PLPBP TNFRSF17 FOXO4 SPECC1L OGDH SOX14 GABBR2 KRT18 GJB4 TGFBI USP19 HSPA5 NUDT1 EPHA6 ATG16L2 IGSF9 FABP1 PRDX3 SETDB1 SFSWAP TSPAN4 URB2 CRABP2 SACS DYSF ADGRB1 CNKSR2 CPNE6 MMP17 UST GTF2IRD2 PHB1 GTPBP4 CSTB CXCL12 AURKA APLP2 SLC25A19 TACR2 CDH19 MYL3 SMARCD1 F12 NSA2 CHID1 GHSR TNF TASP1 ASB15 CRISPLD1 CYP27A1 SCOC CHAF1B SOD1 CAMKV PACSIN1 C1orf198 CAMK1D NEK4 PTMA SDHB PCGF1 CDH18 SAV1 THBS2 GPX2 GNG5 ITGAV FANCC S100A9 SEL1L PA2G4 PABIR1 FBXL20 WASHC5 MRPS7 ZFY CSNK2A2 SCAMP4 MECOM WNK2 SORCS2 PLXNA4 SIX2 CEND1 UBE2D1 SUPT5H P2RX1 PFDN2 PXK TNFRSF14 HMGCL WASF1 PSD MCCC1 ZNF28 PDCD5 ACKR5 HS3ST4 SIDT1 WAC NR0B2 KIF4B PKLR PFKL MMP24 CECR2 MAPKAPK2 PHB2 PLVAP CAMK2D ZMAT5 HACD2 WFDC2 HSFY2 RPS6KA4 DDX24
Column: auto-10-1316-s03.xls-5_CompiledData-Union_of_siRNA1_2_3_4_-

Paper: PMC4203555 (part 1 of 2)
